Gene lists read by software from the paper's tables and supplementary files (Rummagene). Names were converted to human gene symbols, whatever the organism studied; row order is not kept.

Genes (66): ADNP2, APOBEC1, ASAP1, BANP, CIMIP1, COL23A1, COL4A2, COMP, CUX1, CYP2E1, DIP2C, DYNC2I2, EFCAB13, EIF2AK4, ETS1, FAM50B, FANCC, FBXL17, FEZF2, FRG2C, FTCD, GADD45G, GALNT2, GRN, HESX1, HOXA3, HOXA5, HOXB1, HOXC6, HSF4, IGF1R, IGF2BP3, IGSF21, IRX3, KCNE4, LMO1, LMX1B, MACROD2, METRNL, MMP17, MRPL23, MTRR, PABPC4, PDGFA, PEX26, PKP3, PLB1, PLPP7, PPP4R4, PRKN, RAE1, RBM38, RGPD2, RPS15A, SCX, SIM2, SKIDA1, SP9, SPATA31A6, TBX15, TBX5, TMEM131L, TMEM14C, TRAPPC9, TUBA3E, WDR27
Column: 12915_2022_1270_MOESM5_ESM.xlsx-hsap_fibroblast-Closest_gene_TSS
Caption: 33 identified regions under stringent criteria were close to a known imprinted gene (Table S**4**)  Additional file 5: Table S4. Table of predicted imprinted DMRs

Genes (74): ADNP2, APOBEC1, ASAP1, BANP, CIMIP1, COL23A1, COL4A2, COMP, CUX1, CYP2E1, DIP2C, DYNC2I2, EFCAB13, EIF2AK4, ETS1, FAM50B, FANCC, FBXL17, FEZF2, FRG2C, FTCD, GADD45G, GALNT2, GNAS, GRN, HESX1, HM13, HOXA3, HOXA5, HOXB1, HOXC6, HSF4, IGF1R, IGF2BP3, IGSF21, INPP5F, IRX3, KCNE4, L3MBTL1, LMO1, LMX1B, MACROD2, MEST, METRNL, MMP17, MTRR, NAP1L5, PABPC4, PDGFA, PEX26, PKP3, PLAGL1, PLB1, PLPP7, PPP4R4, PRKN, RAE1, RB1, RBM38, RGPD2, RPS15A, SCX, SIM2, SKIDA1, SNU13, SP9, SPATA31A6, TBX15, TBX5, TMEM131L, TMEM14C, TUBA3E, WDR27, ZNF331
Column: 12915_2022_1270_MOESM5_ESM.xlsx-hsap_fibroblast-overlapping_close_genes
Caption: 33 identified regions under stringent criteria were close to a known imprinted gene (Table S**4**)  Additional file 5: Table S4. Table of predicted imprinted DMRs

Genes (78): AGGF1, ARFGEF2, ATP2C2, BCL11B, BNC2, CDH13, CDK6, CHMP6, CNN3, COPG1, CPZ, DHRS7B, DMRT2, DOK5, EFNA5, EFNB2, EN1, ENG, ENPP2, EXOC2, FAM193A, FEZF2, FGF9, FNBP1, FOXK1, FOXL1, FRMD4A, GNAS, GSE1, HAS2, HDAC4, HIC1, HOXA3, HOXC4, HOXD4, HTR2A, IGF1R, KBTBD6, KIF16B, LDLRAD3, LMX1B, LRRC28, MN1, MYO18B, NAA25, NCS1, NKD1, NRN1, NUP160, OSR1, PARD6G, PCMTD1, PDE5A, PDPR, PKDCC, PRKD1, PTGR3, PTPRS, RD3L, RUNX3, SASH1, SATB2, SIAH1, SIM2, SLFNL1, SNAP23, TBX3, TIMM17A, TNFRSF11A, TRIO, TRPM1, TSHZ3, UBASH3B, UBE2K, VWF, ZC3H14, ZEB2, ZNF350
Column: 12915_2022_1270_MOESM5_ESM.xlsx-btau_fibroblast-Closest_gene_TSS
Caption: 33 identified regions under stringent criteria were close to a known imprinted gene (Table S**4**)  Additional file 5: Table S4. Table of predicted imprinted DMRs

Genes (18): DHRS7B, DIRAS3, DMRT2, EN1, ENG, FEZF2, GNAS, HIC1, HOXC4, HTR2A, IGF1R, KBTBD6, MEST, NAP1L5, PTGR3, RUNX3, SNRPN, TBX3
Column: 12915_2022_1270_MOESM5_ESM.xlsx-btau_fibroblast-overlapping_close_genes
Caption: 33 identified regions under stringent criteria were close to a known imprinted gene (Table S**4**)  Additional file 5: Table S4. Table of predicted imprinted DMRs

Genes (31): CACNA1C, EMX2, HAND2, HOXA2, HOXA4, HOXA5, HOXA6, HOXA7, HOXB6, HOXC11, HOXD8, HOXD9, ITPKB, LTBP2, MEIS1, OSR1, PEBP4, RAPGEF2, SHISA5, SMTNL2, SOX8, TBX15, TBX18, TBX2, TBX3, TIPE1, TRPS1, TUBA1B, TUBA1C, ZNF503, ZNF703
Column: 12915_2022_1270_MOESM5_ESM.xlsx-ggal_fibroblast-Closest_gene_TSS
Caption: 33 identified regions under stringent criteria were close to a known imprinted gene (Table S**4**)  Additional file 5: Table S4. Table of predicted imprinted DMRs

Genes (13): CACNA1C, HOXA4, HOXA7, HOXC11, HOXD8, LTBP2, SHISA5, SOX8, TBX18, TBX3, TIPE1, TUBA1C, ZNF503
Column: 12915_2022_1270_MOESM5_ESM.xlsx-ggal_fibroblast-overlapping_close_genes
Caption: 33 identified regions under stringent criteria were close to a known imprinted gene (Table S**4**)  Additional file 5: Table S4. Table of predicted imprinted DMRs

Genes (105): ADAD1, ADAD2, ASZ1, AURKC, BRDT, BTBD18, CCDC152, CCDC172, CCDC73, CCER1, CCNB1IP1, CETN1, COX7B2, COX8C, CTCFL, DAZL, DCAF8L2, DDX3X, DDX4, DMRTB1, DNMT3L, DPEP3, FABP9, FAM178B, FKBP6, GPAT2, GTSF1, H2AC1, H2BC1, HDGFL1, HENMT1, HORMAD1, HORMAD2, HSF2BP, IGBP1, IHO1, KDM4D, LY6K, M1AP, MAEL, MAGEA10, MAGEA6, MAJIN, MEI4, MEIOC, MORC1, MOV10L1, NAA11, NDUFB11, NLRP14, NLRP4, NLRP5, NR5A1, NXF2, NXF3, OTUD6A, PABPC3, PDCL2, PDHA2, PIWIL2, PPP1R14B, PRAMEF12, PRR19, PRSS38, PSMA8, PTPN20, RBM44, RBMXL2, REC114, RNF17, RPL10L, RPL39L, SLC25A31, SLC9B1, SMC1B, SOHLH1, SOHLH2, SPACA1, SPESP1, SPZ1, STAG3, STK31, STRA8, SYCE1, SYCE3, SYCP1, SYCP2, SYCP3, TAF7L, TEX101, TEX11, TEX12, TEX19, TIMM8A, TKTL1, TKTL2, TNP1, TOPAZ1, TRIM52, TUBA3C, TUBA3E, USP29, WBP2NL, WDR20, ZP3
Column: 12915_2022_1270_MOESM9_ESM.xlsx-gg_dko_orthologs-hg38
Caption: In all the studied species, we found that the orthologs of these genes (Table S**8**)  Additional file 9: Table S8. List of 'gg dko' orthologs in each species

Genes (69): ADAD1, ADAD2, ASZ1, AURKC, BRDT, BTBD18, CCDC152, CCDC172, CCDC73, CCER1, CCNB1IP1, CETN1, DDX3X, DDX4, DMRTB1, FABP9, FAM178B, FKBP6, GPAT2, GTSF1, HENMT1, HORMAD1, HORMAD2, HSF2BP, IHO1, KDM4D, M1AP, MAEL, MEI4, MEIOC, MORC1, MOV10L1, NAA11, NDUFB11, NLRP14, NLRP5, NR5A1, NXF3, OTUD6A, PDCL2, PDHA2, PIWIL2, PPP1R14B, PRR19, PRSS38, PSMA8, RBM44, REC114, RNF17, RPL10L, SLC25A31, SLC9B1, SMC1B, SPACA1, SPESP1, STAG3, STK31, STRA8, SYCE3, SYCP2, SYCP3, TEX101, TEX11, TKTL1, TKTL2, TNP1, TOPAZ1, WBP2NL, WDR20
Column: 12915_2022_1270_MOESM9_ESM.xlsx-gg_dko_orthologs-oryCun2
Caption: In all the studied species, we found that the orthologs of these genes (Table S**8**)  Additional file 9: Table S8. List of 'gg dko' orthologs in each species

Genes (78): ADAD1, ADAD2, ASZ1, AURKC, BRDT, BTBD18, CCDC152, CCDC172, CCDC73, CCNB1IP1, CETN1, COX7B2, CTCFL, DDX3X, DDX4, DMRTB1, DPEP3, FAM178B, FKBP6, GPAT2, HENMT1, HORMAD1, HORMAD2, HSF2BP, IGBP1, IHO1, KDM4D, M1AP, MAEL, MAJIN, MEI4, MEIOC, MORC1, MOV10L1, NAA11, NDUFB11, NLRP14, NLRP5, NR5A1, NXF3, OTUD6A, PDCL2, PIWIL2, PRR19, PRSS38, PSMA8, PTPN20, RBM44, REC114, RNF17, RPL10L, SLC25A31, SLC9B1, SMC1B, SOHLH1, SPACA1, SPESP1, SPZ1, STAG3, STK31, STRA8, SYCE1, SYCE3, SYCP1, SYCP2, TAF7L, TEX101, TEX11, TEX12, TIMM8A, TKTL1, TNP1, TOPAZ1, TRIM52, USP26, WBP2NL, WDR20, ZP3
Column: 12915_2022_1270_MOESM9_ESM.xlsx-gg_dko_orthologs-canFam3
Caption: In all the studied species, we found that the orthologs of these genes (Table S**8**)  Additional file 9: Table S8. List of 'gg dko' orthologs in each species

Genes (78): ADAD1, ADAD2, ASZ1, AURKC, BRDT, CCDC152, CCDC172, CCER1, CCNB1IP1, CETN1, COX7B2, CTCFL, DAZL, DDX3X, DDX4, DMRTB1, DPEP3, FABP9, FKBP6, GPAT2, GTSF1, HDGFL1, HENMT1, HORMAD1, HORMAD2, HSF2BP, IGBP1, IHO1, M1AP, MAEL, MEI4, MEIOC, MOV10L1, NAA11, NDUFB11, NLRP14, NLRP5, NR5A1, PDCL2, PDHA2, PIWIL2, PRR19, PRSS38, PSMA8, RBM44, RBMXL2, REC114, RNF17, RPL10L, SLC25A31, SLC9B1, SMC1B, SPACA1, SPESP1, SPZ1, STAG3, STK31, STRA8, SYCE1, SYCE3, SYCP1, SYCP2, SYCP3, TAF7L, TEX101, TEX11, TEX12, TIMM8A, TKTL1, TKTL2, TNP1, TOPAZ1, TRIM52, TUBA3E, USP26, WBP2NL, WDR20, ZP3
Column: 12915_2022_1270_MOESM9_ESM.xlsx-gg_dko_orthologs-BosTau8
Caption: In all the studied species, we found that the orthologs of these genes (Table S**8**)  Additional file 9: Table S8. List of 'gg dko' orthologs in each species

Genes (73): ADAD1, ADAD2, ASZ1, AURKC, BRDT, BTBD18, CCDC152, CCDC172, CCDC73, CCNB1IP1, CETN1, CTCFL, DAZL, DDX3X, DDX4, DMRTB1, DPEP3, FABP9, FAM178B, FKBP6, GTSF1, H2BC1, HENMT1, HORMAD1, HORMAD2, IHO1, M1AP, MAEL, MAGEA10, MEI4, MEIOC, MORC1, MOV10L1, NAA11, NDUFB11, NR5A1, OTUD6A, PDCL2, PDHA2, PIWIL2, PPP1R14B, PRR19, PSMA8, PTPN20, RBM44, REC114, RNF17, RPL10L, SLC25A31, SLC9B1, SMC1B, SPACA1, SPESP1, SPZ1, STAG3, STK31, STRA8, SYCE1, SYCE3, SYCP1, SYCP2, SYCP3, TAF7L, TEX101, TEX11, TEX12, TIMM8A, TKTL1, TKTL2, TNP1, TOPAZ1, WDR20, ZP3
Column: 12915_2022_1270_MOESM9_ESM.xlsx-gg_dko_orthologs-susScr11
Caption: In all the studied species, we found that the orthologs of these genes (Table S**8**)  Additional file 9: Table S8. List of 'gg dko' orthologs in each species

Genes (38): ASZ1, BRDT, CCDC172, CETN1, COX7B, DAZL, DDX3X, DDX4, DMRTB1, FKBP6, GPAT2, GTSF1, HENMT1, HORMAD1, HORMAD2, HSF2BP, M1AP, MAEL, MEI4, MEIOC, MOV10L1, NR5A1, NSMCE3, PDCL2, PDHA1, PPP1R14B, PTPN20, REC114, SMC1B, SPACA1, STK31, STRA8, SYCE3, TEX12, TIMM8A, WBP2NL, WDR20, ZP3
Column: 12915_2022_1270_MOESM9_ESM.xlsx-gg_dko_orthologs-galGal6
Caption: In all the studied species, we found that the orthologs of these genes (Table S**8**)  Additional file 9: Table S8. List of 'gg dko' orthologs in each species

Paper: PMC8941758
